Gene lists read by software from the paper's tables and supplementary files (Rummagene). Names were converted to human gene symbols, whatever the organism studied; row order is not kept.

Genes (5): C2, C3, C4A, C5, C6
Column: polymers-15-00389.nxml--Compound; polymers-15-00389.nxml--Name
Caption: The characteristic values determined from the tensile tests for the compounds are shown in **Table 4**  Determined mechanical properties of the compoundsC1C2C3C4C5C6

Paper: PMC9867399
